Source: Rummagene, which extracts columns of genes from supplementary tables. Genes are given as human symbols even where the study used another organism, and not in the table's order.

Genes (1278): THEMIS2, CD81, PARP14, NOP16, GIMAP5, KIF22, MX2, ZBTB32, PPIA, NCF1, RPL37A, ZNHIT1, LCP1, MALT1, MRPL37, BATF, HNRNPA2B1, CCL17, TRIB1, TUBB2A, LAMTOR5, DGKZ, SNRPG, NR4A2, C1QC, MRPS21, SEMA4D, CD93, PSMB9, GPI, AP1G2, COX6C, ATP5F1A, ATP6V0E2, NNMT, CIC, HSPH1, CHI3L1, PLSCR1, SELENOH, BCAS4, CXCL12, CCN2, PIK3IP1, NUB1, NDUFC1, HERC5, ANKRD55, CMTR1, RPS10, HSP90AA1, DDX39B, EEF1G, EGR1, COL1A1, RASSF4, IFI44, NRP1, STAT2, MBNL1, DDX21, MAEA, C11orf96, MCM2, CCNL2, ASF1B, EIF4A1, FCRL5, RHOT2, RPS23, SMAD7, FARSA, DDX60, NDFIP1, CHURC1, CCL19, CDC42SE1, NUDT15, CDC42, EIF3L, SRSF7, TBCA, DENND1C, GINS2, PNN, E2F2, MAD2L1, DRAP1, TRABD, RTP4, BCL11B, RPL15, CAB39, MRTO4, SIRAL2, DDX17, GRAP, THEMIS, STMN1, CSNK2B, NCAPH, TBC1D10C, ITGB5, DDX60L, EGFL7, KPNB1, BOP1, TPI1, PIM2, SELENOP, C1QB, CD74, FLT3LG, RPS11, SPSB3, PTTG1, MTREX, RPL21, ADAMTS1, TLE5, CTBP1, CDC20, LAMC1, C7, OAS1, HNRNPUL2, COL1A2, MICOS10, NDUFS6, RPS8, NOLC1, NFKBIZ, YBX1, FXYD6, IFT25, RPS12, CYBA, YWHAB, STEAP1, UBA52, FGD2, RASSF5, MOV10, NUCLEOLIN, ODC1, UNG, IFI16, RPS6, AHNAK, VDAC2, UNC45A, CEBPD, RPS15A, CD4, GBP1, RRM2, SDC1, CORO1A, DTX3L, TFPI, CHKB, ACKR4, SFXN1, MDH2, COL6A2, CD69, IFIT3, WDR76, VCAM1, DEK, CD52, EEF1A1, CHCHD2, RPS25, NR4A1, MRPS6, TRIM22, SH3KBP1, SCML4, COMMD1, LBP, SNRPE, TMEM259, EPHB6, MARCKSL1, LONP1, APLNR, ARID5A, PIM1, EMP1, CFHR1, KPNA2, SLTM, TRAFD1, DDB1, RPL18A, MMP9, TNFRSF13C, DUSP1, BASP1, UBA7, SNRPD3, ATP5F1E, RPS13, NDUFA13, ADAMTS4, PARP10, NOP56, ZFP36L2, HERC6, LBR, PRMT1, TIAL1, RELL2, BIRC5, RPLP0, CP, SZRD1, STAT4, TRIM25, RPL19, MZB1, SUMO2, H4C3, FCRL3, ADAR, PEBP1, SATB1, LHFPL6, RPL8, DNASE1L3, RPL28, DERL3, DENND2D, DAZAP2, NEK6, MCM3, HLA-E, RNF166, TGFBI, WDR6, NPM1, NISCH, NID1, RPL29, ARMH1, ATP5MC2, CD3E, IFITM3, ATP5MJ, CD6, CFLAR, SF3B1, HMGN1, IRF1, HDAC7, HLA-DQA1, CNP, MIGA2, RPS7, XBP1, ATP5MK, ADIRF, RBM6, CPSF7, RPS20, RPL36AL, TYROBP, RIGI, PLK1, CCNB1, GAS1, MRPL4, ITM2A, LCP2, PKM, TMC8, BZW2, TPR, TBX1, TRAT1, NDUFB1, EEIG1, PPP1CA, HUWE1, CBX5, LAMP3, SASH3, SMAP2, PNPT1, MGP, POLD4, INF2, MAP4K1, EIF1, TGM2, PPP1R12C, CCL11, RPS27L, ARHGAP45, SIAH2, TUBB2B, MYL12B, SP110, CAMKK2, PFDN6, LTF, SELPLG, NELL2, RPL35, TIMP2, ACAP2, IDI1, DAZAP1, HCST, SEMA7A, ENPP2, GPR155, PBXIP1, TK1, ITGB7, DES, ARHGAP22, RPL39, PRDX3, TUBB, HMGB2, MYL6, CCT3, TNXB, MAFF, RPS5, SELL, ZCCHC2, NDUFB3, PDE3B, SRGN, SNRPD2, PSME2, GAK, CFD, HLA-DRB5, ARPC5L, SAP25, TIAM1, RPL17, ZCCHC14, RBM3, RPLP1, HLA-DMB, MYH9, RPS17, TXNIP, TRMT112, PA2G4, NDUFAF8, HAS1, TMEM71, RFC2, TRIM28, ADH1B, EPPK1, NUDT21, RPSA, COPS4, RPL35A, KLF2, MSL1, CARD8, SHFL, STAT1, FYB1, NMI, IFI27L2, RPL23A, PGAM5, COX7A2, NPRL2, TIMP3, IFITM1, MPEG1, JUNB, LBH, NEIL1, FOXP3, STOML2, MOB1A, MYO15B, UHRF1, RCAN3, IGFBP4, NOP53, AQP1, CD96, TNFAIP2, HNRNPR, RPL34, ILF3, DEF6, EIF3H, H3-3A, HOXB2, POLR2K, SERF2, PGK1, ZAP70, H2AZ1, TENT5C, TOMM7, GSDMD, TPT1, PPP1CC, RARRES2, HSP90B1, EEF2, CDC25B, CLUH, BZW1, UBE2S, WASHC1, ATP5ME, UQCRQ, RASGRP2, PAXX, RPL5, FEN1, HSPA8, HLA-F, RPS19, CALB2, UQCR11, ACTG2, MYL9, PTPRC, EPSTI1, PGAP6, HNRNPK, TMPO, DLC1, GON7, ARHGAP9, NCAPG, EZH2, JPT1, FCRL4, IRF9, APOD, RPL7A, LAMTOR4, CSTA, LMNB2, PCYOX1L, CPVL, UBC, FGL2, PLA2G2A, DENND5A, STRN4, ARHGDIA, CMPK2, LDHA, RPA3, NOTCH3, XAF1, ERLEC1, TUFM, HLA-DRB1, CD164, TOP2A, NUMA1, PARP9, PTPN18, MZT1, BIRC3, ARPC5, PABPC1, KARS1, SLC2A4RG, CKS1B, CD37, CXCL11, CAP1, TACC3, CD79B, NME3, CD247, DHX58, AATF, SNRPB, AK5, SH2B1, NR1H3, CIB1, DYNLL1, GCSAM, HLA-DRA, PUM2, CTC1, CSF3, TMSB4X, RPS27, PSIP1, SVEP1, AEBP1, CDKN1A, PPP1R18, CDT1, MTERF4, PIN1, GNAI2, PLAAT4, SNRNP70, XRCC6, ISCU, CAPG, RHOA, CLEC4G, MCM5, DPP7, MX1, RGS1, ATP2A3, HNRNPH3, MBD6, GCHFR, SIPA1, CIRBP, STAT6, NDUFA12, TXK, RACK1, LSM3, HNRNPD, CTSC, DUSP16, RPL13A, HMMR, OAS3, CKLF, IL3RA, CHI3L2, ITSN2, DENR, IRF7, LEPROTL1, SSRP1, SPOCK2, CD7, MZT2A, PML, DHFR, CCNL1, DENND4B, SBSPON, GPR171, CAVIN1, MCUB, CCL22, RPL10, RPL7, MRPL55, C1S, UBL5, RPL18, CCL21, SMC4, ACTB, FBLN2, HLA-DPB1, RIPOR2, LUM, SLIT3, PKMYT1, ANP32E, HSBP1, DDX6, PTGES3, GIMAP1, CD48, KIFC1, TFDP1, FDCSP, NDUFAF3, ETS1, RPL12, RAC2, RAN, GLE1, RRBP1, MRPL52, CBX3, NOL4L, BANK1, FOSB, TRABD2A, MEDAG, LUC7L3, FXYD5, PLAC8, LCK, TMEM130, CACNA1I, HOPX, GIMAP4, POSTN, SRP14, BST2, CSK, SUSD3, ANP32B, TMEM63A, UQCRB, TAF1D, JUN, CCDC3, RNF187, DOCK8, IL4I1, PRDX1, ATM, GBP2, IL32, NLRC5, BTF3, TUBA1C, UBE2C, FUCA1, EIF4G1, MARCO, CDK1, RPS14, HP1BP3, H2AZ2, CTSZ, DNMT1, ZNF276, GIMAP7, DKK3, GRK2, RPS9, TNFRSF25, MKI67, MAN1C1, SMCHD1, GOLGA8B, USP53, CD209, CCT7, TMC6, CDV3, MAT2A, ADORA2A, AKR1B1, MIF, CRIM1, CIITA, GADD45A, EIF2AK2, MCL1, SYNGR2, RPS16, FANCI, UBR5, SLC25A6, CNOT9, PSMA7, AHCY, IFIT1, ACTR2, GMFG, MYO9B, WIPF1, ACKR1, RAP1B, LTBP3, CALM3, RALGPS2, NCOA7, PPA1, SUPT4H1, ADAMTS7, TC2N, RPL30, CRIP1, CHRDL2, ACAP1, RPL22L1, FAM153A, NUP37, FBXO6, HSPG2, TFAM, RPL23, SHCBP1, ZBP1, HNRNPH1, FBL, GDI2, ITGAL, YWHAZ, FHL2, OAS2, HLA-DQB1, IFI35, GNG5, SDC3, CLIC1, NAP1L4, OASL, HSPD1, PSME1, TNC, GAPDH, ACTG1, CAND1, IL22RA2, STAT5B, EXOSC3, HERPUD1, RNASE1, ELOB, JAK3, MORF4L1, IFI44L, PLA2G2D, RAD23B, SEPTIN1, UPK3BL1, CEBPB, SRSF5, RPS21, GGA2, IFIT5, SPRY1, LY6E, CXCL10, NOSIP, SLC19A3, ADRA2A, MRPL54, UNC93B1, RPS2, RHOU, APBA2, CCL14, ABCA7, EIF4B, TIGIT, LIMD2, RPL26, XPO1, RPS3, CCNA2, PHF11, SARAF, TCF25, RPL13, NMRK1, ARHGEF1, CCL5, DUT, FANCD2, ZNF207, RPL31, ATOX1, GPNMB, HLA-C, MAZ, KXD1, TMA7, RHBDF2, RPS26, PCDH12, PFN1, TESPA1, PI4K2B, SAMD9L, MAF, SBF1, FCHSD1, SFRP2, POLG, CCN1, MLLT6, ANKZF1, ACTR3, RPL36, KIF11, SGSM3, FOSL2, EMC6, SUPT5H, GGT5, TIMM10, ARL6IP4, PHB2, CACYBP, HEXD, PCLAF, MRC1, PARPBP, SDHA, LRRN3, ITK, CYBC1, RBM39, MFAP4, GCN1, RPL22, SRRM2, ARGLU1, AUP1, PCBP1, NDUFA1, VASP, H1-10, CD3G, OXNAD1, COL4A1, RALY, BLK, CH25H, SPN, RANBP1, HBA2, GIMAP6, VCAN, RASAL3, COTL1, ADCY7, CXCL14, TTC39C, UBE2G1, COQ4, ZFP36, SPIB, VCP, ATP10A, TXN, DTX1, SEPTIN6, ATP5IF1, SSR4, SNRPD1, ALDH18A1, ITM2C, LLPH, PSMD1, FCRL1, KIF20A, B2M, TNFAIP3, DPEP1, HNRNPU, SIGLEC1, EIF4G2, APOC1, PTBP1, CDK5RAP3, TYMP, RPL9, ILF2, PSMA2, SF1, TMIGD2, PSMD2, RSAD2, GZMM, UQCRC2, PARP1, SH3BP1, PLTP, EHBP1L1, STOM, TP53INP1, NFATC2IP, SMG1, NTS, VWF, CTSL, COMMD6, SORL1, TUBB4B, ATP5MG, SUB1, GMDS, GSTK1, RGS13, HNRNPA1, CYCS, FTSJ3, RPS3A, RPL6, HNRNPM, OGA, PLAU, LGMN, EP400, NLRP1, RAB43, SOCS3, PSMB1, PSMC1, GPX3, TUBA1B, C12orf57, CDCA7, MCM4, EIF3F, ATP5MF, NIBAN3, THBS1, ARPC1B, A2M, PCNA, HSPB1, COXFA4, AKAP8L, RPL27, MYBL2, MAL, CTSH, OGT, LGALS1, FLAD1, RPRD1B, SDHC, GFRA2, RPS24, NUTF2, RPL37, SSNA1, S100A9, CHMP5, TDO2, AQP3, PGAM1, LDLRAP1, CCND3, ASPM, BUB1, UBP1, TAGLN, CYTIP, SLIRP, SNU13, GZMB, SP100, EZR, CD5L, HSP90AB1, HMGN2, RPL32, LAT, CFL1, CLU, IKZF1, PRKD2, MTRFR, FUS, PMVK, IGFBP5, RANGAP1, RPS18, SLC25A3, MOXD1, ATP5PF, CCT8, ATAD2, ADAM28, PLEKHB1, EVL, LGALS9, EGR3, ZWINT, DCN, FCGRT, SLBP, ORC6, LIG1, COL3A1, NOG, RPL14, FMNL1, SFRP1, RPL11, TNFRSF14, GSTP1, GREM1, LATS2, TSC22D1, HSPE1, STAB2, COX14, XPO6, CCL8, CCDC80, LAP3, PRPF38A, CR2, TGFBR3, RTRAF, CENPM, FLNA, LYVE1, MS4A1, THY1, TXNDC5, ACKR3, F3, TRMT2A, EIF4A2, LSM8, NAP1L1, ESYT2, CD83, UQCRFS1, RFTN1, FAM107B, MS4A4A, PPIB, PPDPF, GPC3, SUN1, SLC7A8, SON, CXCL9, CD3D, AURKB, ACY3, RRAS2, SAMD9, IPCEF1, MRPL51, COX5B, NACA, STAB1, RPS4X, CHD3, SRPX, CCDC88C, RPL27A, SERPINA9, PFDN2, FN1, DNASE1, AAK1, NR4A3, ARAP1, PTPN6, RGS5, RPL3, CCL20, CNBP, TSPAN5, RRM1, SLC40A1, PRKCA, UQCR10, MICAL1, HMGA1, PECAM1, EEF1B2, FBLN1, CNN1, PPP6R1, CD28, SLFN5, TCIRG1, SPON1, RPS29, SSBP4, PSMA4, LSM5, RGL4, ACP5, CCDC88B, SHISA3, LEF1, APOLD1, TRAF3IP3, F13A1, NDUFV2, DRD4, MYLK, TRA2B, TYK2, BGN, CDCA2, HERC1, SIRPG, BTG2, EIF3E, CD5, HLA-DMA, CENPW, SMARCA4, CARD16, HNRNPC, SNRPF, APOE, TAMALIN, CPE, JADE2, HINT1, RPS28, RNF213, RPL36A, SET, TNFSF10, SAMSN1, ADAMDEC1, MLF2, WDR1, LDHB, ARPC2, EFEMP1, MVP, C1QA, CCM2, APBB1, SPARC, RPS15, S100A8, LUC7L, PUF60, WARS1, ZNF655, ME1, OTUB1, PRMT2, LILRB5, ABCE1, TAP1, ENSA, RPLP2, RGS10, RPL4, PARP12, NDUFS5, CCL2, CCR7, CRISPLD2, ATP5PD, UBB, TBC1D4, SNRNP200, RPL41, NME2, RCC2, IFI6, ATPAF1, IL7R, SESN3, RPL38, RPL24, DDX3X, SERPINE1, CD19, TFRC, ARHGDIB, RUVBL2, CAMK4, LAG3, CD38, DDX5, PRC1, JCHAIN, UBE2N, BUB3, CXCL13, WDR82, BTG1, HELZ2, SAT1, CIBAR2, HCLS1, MYL12A, TPM4, TIMP1, HSH2D, EPHA1, PER1, CD2, SERPINA3, DDX39A, TYMS, LMNB1, CNN2, GAS6, FAU, THRA, AKAP12, PGGHG, C1orf56, ST13, CTLA4, CLEC4M, SPAG5, VMP1, RNF44, MMRN1, CLK1, ROBO4, LMOD1, BCL9L, ADAM19, CST3, MT2A, RASGRF2, TIMD4, PTMA, DIO2, FABP4, GSDMB, TRIM38, NDUFB2, TCF7, POLR2L, HP, WDR33, CXCL1, DGKA, KLHL6, THBS2, CBR1, PRELID1, HADHA, JAML, RTCB, MRPL22, RABGAP1L, ATF4, ARHGAP4, NT5C3A, RGCC, COX5A, IDH2, TMSB10, GRAMD1A, STMN3, PIK3CD, PSMB2, NDUFB10, SRSF3, MARCKS, PSMA6, DHX15, MS4A6A, FRZB, GBP5, RPS27A, CRLF1, FOS, NCAPH2, SNRPA, ISG20, TAP2, IFIT2, SKAP1, C6orf62, NASP, CLEC2D, NUDT1, NXF1, USP18, SF3B6, TPX2, UQCRH, POLR2G, UBE2L6, RUNX3, ISG15, LMF2, YWHAQ, SPATA13, SLC25A5, NLRP12
Column: 41467_2024_51590_MOESM4_ESM.xlsx-Supplementary_Data_9-gene_ids; 41467_2024_51590_MOESM6_ESM.xlsx-Figure_3a-The_table_shows_SVG_clusters_results

Genes (257): SHB, NCK1, ETS1, CCR7, IFNA10, ITGA4, ADAM10, PUDP, MYO1G, CD99, ABL1, IL21, GTF2H2C, SPNS2, MZB1, MIF, SART1, HPRT1, PKN1, WDR11, TICAM1, WNT5A, LGALS9, CTPS1, CD40LG, LEF1, TMEM102, ADA, CD81, AMPD3, TNFSF4, PELI1, CD300A, WNK1, LZTFL1, FCGR2B, IRS2, IFNA14, FAS, CXCL12, RUFY1, TYROBP, S1PR1, RIPK3, TNFRSF13C, BAX, GET1, CDKN1A, CD276, STK39, CD74, ECM1, FCRL3, INPP5D, ZMAT3, CR2, HLA-DRB5, LCK, STAT1, ZNF638, BTK, CHGB, CASD1, TLR4, AIF1, PON2, DOCK8, RAG2, CASP3, TNFRSF14, ZNF518A, ZAP70, PLEC, SLC39A10, MEF2C, GAPT, PPP1CC, UNC13D, CD3E, IL18, CD40, IFNA21, IFNA17, AHR, KSR2, EPHB2, CXCL16, CD47, TNFAIP3, FADD, TNFSF13B, NFATC2, CTLA4, MAN1A1, PRLR, FASLG, RIPOR2, NFKB2, CD320, ANKRD11, BCL6, MNDA, ITGB7, STAMBP, ATM, CCR2, BMI1, STAU2, PTPRC, THY1, TFRC, WNT3A, CD28, OXSR1, CD80, CD84, PRKACB, UTP3, UBTD2, CD70, IFNA2, DNAJB6, ITGAL, SELENOK, CCR6, RASGRP1, TBC1D4, SASH3, IL9, CHRNB2, IFNA4, CD180, SLC12A2, IKZF3, IL27RA, TNFRSF4, CCL5, IL7, CCL20, IQGAP1, NCKAP1, NCKAP1L, TEFM, ADAM17, MS4A1, TMBIM4, TMEM64, CD200R1, XCL1, BCL3, SPN, TNFRSF13B, CHI3L2, CLCF1, TOX, TLR9, ICAM1, MSN, IL10, AIRE, PITPNC1, NCK2, IFNA6, IL2, IL12B, SLC35F5, SLC25A46, PLCL2, PTPN14, ST8SIA4, PRPF38B, TNFRSF21, EBI3, CXCL13, HLA-DRB4, PYCARD, LPP, RC3H1, CD200, ICOSLG, IFNB1, IFNA1, CD19, IFNE, IL7R, IFNA8, CD38, FUT7, APP, ITGB3, F11R, CCL2, ATAD5, IFNA5, RHOA, CARD11, CD24, AP1S2, ERMP1, GPR183, BCL2, CD79A, GIMAP4, LRCH1, IL13, MFSD6, CPSF2, CXCL10, IFNA13, LYN, GPR15LG, GPR15, MYH10, IL5, CORO1A, SIRPG, POU2AF1, OSTM1, VAV3, CD99L2, MED23, CXCR3, EGR2, HLA-DRB3, CD22, KLHL6, BST1, FOXJ1, PAWR, CREBL2, HSPD1, PPP3CB, TIRAP, CRKL, IFNK, CRK, PRKCD, PHACTR2, MDM4, HLA-DRA, HLA-DRB1, CD4, RESF1, SH2D1A, BLK, ABL2, SOCS5, APOD, IFNA16, CCL26, PTEN, IFNA7, ACTR3, TNFSF14, IFNW1, IL4, ADAM8
Column: 41467_2024_51590_MOESM4_ESM.xlsx-Supplementary_Data_12-Gene_name

Paper: PMC11362340 (part 2 of 2)
